Source: Rummagene, which extracts columns of genes from supplementary tables. Genes are given as human symbols even where the study used another organism, and not in the table's order.

Genes (124): ACIN1, ACTG1, ADD3, AHNAK, AP1M2, AP2A2, ARFGEF1, ARHGEF11, BCLAF1, BIN1, CALU, CANX, CAP1, CAV1, CAVIN1, CCDC22, CDH11, CHD9, CHSY1, CIMAP2, COL1A1, COPB2, CTNNB1, CTTN, CYBRD1, DBN1, DDX21, DNAH8, DNAJC5, DPM1, DYNC1I2, EEF2, EGFR, EIF3G, EIF5B, EMD, EPPK1, EXOC7, FARP1, FKBP15, GBF1, GFPT1, GOLIM4, GPAA1, GREM1, GRK5, GULP1, H1-3, H1-4, H1-5, HDAC2, HDGF, HMGA2, HNRNPU, IGFBP5, IRF2BPL, LAS1L, LASP1, LIMA1, LMNA, MAP4, MARCKS, MATR3, MOV10, MRAS, MUC16, MYH2, MYO1B, MYO3B, NES, NEXN, NIFK, NOP56, NPM1, NUCKS1, NUCLEOLIN, OCIAD1, PAK2, PALLD, PARVA, PCBP2, PDGFRA, PDK1, PDLIM4, PDPR, PGM1, PGRMC1, PGRMC2, PLEC, PLRG1, PML, RAD23B, RANBP2, RBM26, ROR1, RPL14, RPS3, RTN4, SCN11A, SEC61B, SF3B6, SLC35A4, SMARCC1, SNTB2, SPTBN1, SRRM1, SRSF1, SRSF9, SSB, SVIL, SYNE1, TCEA1, TERF2, TGFB1I1, TMPO, TOR1AIP1, TRIM28, TUBB6, TXLNA, U2AF2, UBE2J1, VASP, YBX1, ZNF184
Column: pone.0204522.s002.xlsx-Phospho_STY_Sites-Gene_names
Caption: was obtained. The data for the phosphorylated site identification and quantification is provided in **S2 Table**  Raw data for phophosite identification and quantification.(XLSX)  Click here for additional data file

Genes (77): ARNT, ARNT2, ATF3, ATF4, CCND1, CEBPA, CTNNB1, E2F1, EBF1, EGR1, EPAS1, EZH2, FOS, FOXM1, FOXO1, FOXO3, FOXO4, GATA1, GATA4, HAND2, HDAC6, HIF1A, HMGA1, HNF1A, HNF4A, HOXD10, HOXD3, HSF1, IFI16, IRF4, JUN, JUNB, KLF2, KLF3, MAFB, MAFK, MRTFA, MTPN, MYC, MYCN, MYOCD, NCOA3, NFE2L2, NKX2-3, NRIP1, PDX1, PFDN5, PML, PPARGC1A, RB1, REL, RELA, RUNX2, SIM1, SMAD3, SMAD4, SMAD7, SMARCA4, SOX4, SP1, SP3, SREBF2, SRF, STAT3, STAT4, STAT6, TCF7L2, TP53, TP73, TWIST1, USF2, WT1, WWTR1, XBP1, YAP1, YY1, ZBTB7A
Column: pone.0204522.s004.xlsx-6_hpi-Transcription_Factor
Caption: slightly activated at late time points but with a score below the cut-off threshold (**S4 Table**)  Full list of transcription factors predicted by the upstream regulator analysis of IMR-90 cells after adenovirus type 2 infection.(XLSX)  Click here for additional data file

Genes (92): ARNT, ARNT2, ATF3, ATF4, BCL6, CCND1, CDKN2A, CEBPA, CEBPB, CTNNB1, DDIT3, E2F1, EBF1, EGR1, ELK1, EPAS1, ETS1, EZH2, FOS, FOSL1, FOXM1, FOXO1, FOXO3, FOXO4, GATA1, GATA4, GFI1, HAND2, HDAC6, HIF1A, HMGA1, HNF1A, HNF1B, HNF4A, HOXD10, HOXD3, HSF1, IFI16, ING1, IRF4, JUN, JUNB, KLF2, KLF3, MAFK, MDM2, MED13, MRTFA, MTA1, MTPN, MYC, MYCN, MYOCD, NCOA3, NCOA4, NFE2L2, NFKB1, NFKBIA, PDX1, PFDN5, PML, PPARGC1A, RB1, REL, RELA, RUNX2, SIM1, SMAD3, SMAD4, SMAD7, SMARCA4, SOX4, SP1, SP3, SPDEF, SREBF1, SREBF2, SRF, STAT3, STAT4, TCF7L2, TFAM, TFAP2A, TP53, TP63, TP73, TWIST1, WT1, XBP1, YAP1, YY1, ZBTB7A
Column: pone.0204522.s004.xlsx-12_hpi-Transcription_Factor

Genes (114): ARNT, ARNT2, ATF3, ATF4, BCL6, CCND1, CCNE1, CDKN2A, CEBPA, CREB1, E2F1, E2F3, E2F6, EPAS1, ETS1, ETV4, EZH2, FLI1, FOS, FOXC2, FOXM1, FOXO3, GATA1, GFI1, GLI1, GLIS2, GMNN, HAND2, HDAC1, HIF1A, HNF1A, HNF1B, HNF4A, HOXD10, HOXD3, HSF1, HTT, ID3, IFI16, ING1, IRF1, IRF2, IRF4, IRF7, JUN, JUNB, KEAP1, KLF3, KLF4, MED13, MEF2D, MEOX2, MTPN, MYBL2, MYC, MYCN, MYOD1, NCOA3, NEUROG1, NFE2L2, NFKBIA, NKX2-3, NOTCH1, PDX1, PFDN5, PML, PPARGC1A, PPP1R13L, RB1, RBL1, REL, RELA, RUNX1, SIM1, SIRT1, SMAD2, SMAD3, SMAD4, SMAD7, SMARCA4, SMARCB1, SMARCD3, SNAI1, SNAI2, SOX1, SOX3, SOX4, SP1, SP3, SPDEF, SREBF1, SREBF2, SRF, STAT4, STAT5A, STAT5B, TBX2, TBX5, TBXT, TCF7L2, TFAM, TFAP2A, TFAP2C, TP53, TP63, TP73, TWIST1, UXT, VHL, WT1, YAP1, YY1, ZBTB20, ZBTB7A
Column: pone.0204522.s004.xlsx-24_hpi-Transcription_Factor

Genes (119): ARNT, ARNT2, ATF4, ATF6, BCL6, CCND1, CCNE1, CDKN2A, CEBPA, CEBPB, CREB1, CTNNB1, E2F1, E2F3, E2F6, EGR1, EHF, EP300, EPAS1, ERG, ETS1, ETV4, EZH2, FLI1, FOS, FOXA1, FOXM1, FOXO3, GATA1, GLI1, GLIS2, GMNN, HAND2, HDAC1, HDAC6, HIF1A, HMGA1, HNF1B, HNF4A, HOXD10, HOXD3, HSF1, HSF2, HTT, IFI16, IKZF1, IRF4, JUN, JUNB, KDM5B, KLF3, KLF4, MDM2, MEF2D, MEOX2, MITF, MTPN, MYBL2, MYC, MYCN, MYOCD, MYOD1, NCOA3, NFE2L2, NFKBIA, NKX2-3, NOTCH1, NOTCH2, NOTCH3, PDX1, PITX2, PML, POU5F1, PPARGC1A, PPP1R13L, RB1, RBL1, RELA, RUNX1, SIM1, SMAD3, SMAD4, SMAD7, SMARCA4, SMARCB1, SMARCD3, SNAI1, SNAI2, SOX1, SOX11, SOX3, SOX4, SP1, SP3, SPDEF, SREBF1, SREBF2, SRF, STAT4, STAT6, TBX2, TBX5, TBXT, TCF3, TCF4, TFAM, TFAP2A, TFAP2C, TFAP4, TP53, TP63, TP73, TWIST1, UXT, VHL, WT1, WWTR1, YY1, ZBTB7A
Column: pone.0204522.s004.xlsx-36_hpi-Transcription_Factor

Paper: PMC6155545
